Paper: PMC8472392
Gene lists read by software from the paper's tables and supplementary files (Rummagene). Names were converted to human gene symbols, whatever the organism studied; row order is not kept.

Column: biomedicines-09-01216.nxml--Unnamed_6
Caption: based on age and exposure to alcohol, and assigned internal codes as shown in **Table 1**  Grouping of individuals along with their age and genderIndividual CodeC1C2C3C4C5C6C7C8C9C10C11C12C13C14C15C16C17C18
Genes (11): BBS9, C12orf57, C2, C3, C4A, C5, C6, C7, C9, PLAC8, SUPT20H
